Paper: PMC8668916
Source: Rummagene, which extracts columns of genes from supplementary tables. Genes are given as human symbols even where the study used another organism, and not in the table's order.

Column: 41419_2021_4437_MOESM1_ESM.doc-0-Description
Caption: conducted to evaluate the protein level expression change in shAS cells compared to shNC THP-**1**  Supplemental materials
Genes (10): ASNS CORO1A DPYSL2 EEF1A2 KRT9 LRRFIP1 PCK2 PLIN2 SH3BP1 TRPM2

Column: 41419_2021_4437_MOESM1_ESM.doc-1-Description
Caption: conducted to evaluate the protein level expression change in shAS cells compared to shNC THP-**1**  Supplemental materials
Genes (8): HUWE1 MYCBP2 PSME3 RAD18 RANBP2 TRIM13 TRIM21 TRIM25
